Source: Rummagene, which extracts columns of genes from supplementary tables. Genes are given as human symbols even where the study used another organism, and not in the table's order.

Genes (1042): CISD2 EYA3 POLK MYO1E NHLRC3 POT1 UFM1 C11orf58 RNF217 LY75 ZNF814 PER1 EIF4A1 DEXI SRGAP1 ST18 PON2 CPVL NCBP1 MS4A4A PICALM ZNF654 ZNF83 CASS4 CAPN3 YME1L1 KIF16B TIPE2 IQCH DCLRE1C ELOVL5 ALCAM BTN2A2 C12orf76 EPSTI1 IQSEC2 VEZT LMO2 KTN1 GPATCH11 ATXN2 HSPA6 KCNMB1 SENP6 TNFSF13B C5orf24 EIF2S3 CD83 RPL11 PDE4A UBTD2 NF1 BRD7 ARHGEF7 SPMIP2 CLEC5A PRMT2 SIRAL1 COPE ATP2B1 KDM2B C8orf76 IL1R1 MARCHF1 FLVCR2 PPM1F SHPRH GPRIN3 HLTF ENSA LACTB2 PROCR PPARGC1B CHPT1 TMT1A DECR1 AKAP11 MNDA SLC35A5 PRKD3 PPP1CB SCRN1 APAF1 MS4A6A KDM1A DDX21 IFI30 DRC3 CSE1L IRAK3 PHF14 HERPUD1 PTBP2 ACSM3 SEMA6A CNBP SLC38A9 SYNCRIP TSNAX HNRNPA2B1 MAP3K20 CTSH PTPN2 RCC2 ICA1L USP45 CACNA2D3 DRC2 HMGN3 FAM120AOS FOXN2 PKD2L2 CCNH UBE2E2 LENG9 PIGF NFAM1 ANGPT2 HNRNPA1 UST TUBA1B ARPC4 TUBGCP3 TTC7A DTX4 RBM28 BLTP3B NME3 RABGGTB MCCC2 NDUFS2 LAMTOR1 SEPTIN2 CCDC88A LGALS8 ACP3 TASL CLEC7A TNFRSF10B PID1 POLR2B RPS24 ZSWIM7 CD46 TTC4 GPR183 HNMT SLC25A13 KLHDC2 CMTM6 MTFR1 ZNF552 WDR73 RPS15 STRADB HIP1 BTAF1 OTULIN LST1 SAMHD1 REL CEBPD SRSF10 PSMC1 RNF111 CD74 RIPK2 OPRM1 IL1R2 MCM9 SPOPL MRPS25 PEAK3 CERS6 ANTXR2 ZRANB3 IRF4 FPR1 MTHFD2 USP10 CLECL1 CCNYL1 PABPC4 CDK19 METTL21A RPRD1A DBNL PMPCB ITPR1 TRAF3IP2 VSIR WNT2B WBP2NL YIPF4 DOCK5 S100A10 HINT1 TENM4 COX20 LYZ MSH6 IFNGR1 PLEKHM3 VOPP1 ATP8B1 VAV2 RPS2 TAFA2 ATL2 PSIP1 TSLIG3B SIAH1 STK38L OGN ZNF641 PRP4K HACD4 BEAN1 RNF144B EIF2S2 KLHL28 RGS1 ERMAP CRIM1 EYS PELI2 KIN DCK PAPOLA RNASEK GPSM2 HEATR5B MFSD8 TMEM170B SETBP1 UBE2Q2 NOTCH2NLC GCA DDX39B CST3 RBM8A ENY2 GFRA2 FLT3 ACOT13 MCOLN2 PSMA3 SLC16A3 NUP93 INSYN2B MRPL16 TBC1D9 PFDN5 ZNF652 PPA2 SERTAD2 ZNF790 PLAUR INKA2 FAN1 HLA-DQA1 EIF2B4 SULF2 SMG7 NDUFV3 RGS2 LEPROT ATP5MC2 DROSHA SLC35F5 SLC25A12 PTPRE TSPAN33 TCAF1 ERCC1 RAB18 DOP1A RPS27 CEBPZ RFC3 SLC51A RHOQ UBP1 PKD2 VCL INPP5F SPDYE5 TLR2 PAQR3 SLC20A2 ZBTB44 NARS1 ATXN2L TMEM65 DOCK7 ECHDC1 ATAD2B ATG10 RNF2 HAGH PRKRA KCNK13 MACROH2A1 FAM168A C9orf72 SLC38A2 DGKE ARPC5 INSIG1 CGGBP1 POLD4 TCHP STPG4 CD86 CLEC12A PRKCE PARG STARD7 ATP1B1 NRDE2 PHLPP1 PAXBP1 ANKDD1A SYNC FGL2 REV3L NPEPPS SPDYE2 YWHAH RDX AGPAT5 OPHN1 SCAF11 SLC12A9 CEP170 PSMD7 TARBP1 NUP42 TGFBI SKIL USP53 UQCC5 IGSF6 DPEP2 TRIT1 POGK CCDC47 CBX6 SYNE3 TIAM1 GGCX PLSCR1 IL3RA PILRA ETS2 NELFCD AK2 CTNNBIP1 MGST2 RNF175 TRIM22 CYSTM1 RMDN1 GLIPR1 SLC38A4 HGSNAT PPTC7 ARL8B SSBP1 VSIG10 TFEC CLN5 PLB1 BRD9 USHBP1 APEX1 CHCHD2 DAPP1 DMTF1 TUBA1A MS4A4E DGKG DCAF16 SERP1 SLC66A3 C11orf65 ADA2 COL10A1 SHOC2 APP DDX27 TCP11L1 PRCP NT5C BLOC1S6 ACVR2A PUS7 EXOG UNC50 EIF2AK4 MGAM AQP11 CP RPL10 GRIK1 RNPEP FBXL5 TTC19 C1orf162 NEK3 ZNF789 ATXN3 C2CD2 ZNF518A SGK3 MT-ND1 ROBO3 ATG3 ZNF267 ABI2 CD58 PDXDC1 NETO2 PHACTR2 NDFIP1 RUFY3 ATP10A HNRNPU TAF15 CX3CR1 LCORL SRA1 WDR11 MOB1B KHNYN ASPN WDR49 KANSL1L KRR1 CD302 HDAC2 EZH1 MTCP1 AHCYL1 FRG1 OMG HNRNPDL CLDND1 DYNC1LI1 TCOF1 USP3 MAML3 MPPE1 PTPN12 NAV1 CCDC6 SNX30 TRIM44 TET2 HYCC1 ORC4 OGG1 MYH11 CCDC39 ZNF81 SFXN3 PTPRO CBX5 DNTTIP1 FAR1 DEK ETV6 PTP4A2 TSLIG2 SMURF1 LEO1 EMILIN2 FNTA PTRH2 SMC5 HLA-DRA DNAJC2 GSTK1 CC2D2B KCNC3 TSTD2 ZNF529 FDPS VPS36 FES ERAP1 TLN2 H3-3A P2RY6 GANC JAK2 ACTR2 DONSON PRMT3 ENTPD1 MTRF1L DDX18 CDC37 NOTCH2 ZBTB46 RPL5 MAT2A OGFRL1 NKIRAS1 ZNF280D CYSLTR2 RASAL2 IL13RA1 RNPS1 SLC46A3 GLIPR2 FNIP2 SPATS2 SLC16A4 GUSB AFF3 CREB5 CCDC112 TAPT1 SCRN3 HDGFL3 UBC HNRNPA3 HLA-DMA RFX5 VPS29 GPATCH2 OTUD4 MPEG1 MTCH1 RCBTB2 CAPRIN1 SEZ6L KLHL5 GCNT2 ZNF490 EMC3 QTGAL NOD1 SHTN1 CYTIP ILK FCGR2B CAMK1D CEP250 ZMYM6 TNPO1 IDH3A TRIM13 RMP64 ZNF124 TRRAP PRAM1 TSHR CD9 ATP8B4 GOLPH3 LIMD2 XYLB NAA25 TSPAN3 LRPPRC CSTF3 YIF1B CALML4 RPL7A USPL1 ATP6V1G1 RAC1 LPGAT1 RABGEF1 FTH1 LTAP1 GAB1 TXNIP RPL37 ADGRG2 LRRFIP2 NIBAN2 CLIC2 SH3D19 FN1 HTR2B TRMT10B GLYATL1 LUC7L3 VPS54 SYK UBAC2 PPHLN1 SLC24A1 ZNF326 TTI2 MCL1 RALA CUL1 ST3GAL6 SLC41A2 MAP3K4 CC2D2A REPS2 CERK CAPN7 RAB11FIP1 KATNBL1 CCSER1 REEP5 CMTM1 RPS7 LPAR6 GCFC2 PIGC EEIG2 RPS6KC1 PTGER3 SNRPA1 VRK2 DCAF15 MAX HLA-DPA1 RPA2 ZNF804A MOB3B ZNF24 PDCD10 CCDC125 BCL11A TTI1 RNMT SLC25A29 PDZD8 CEP68 CLEC10A XPA COMMD7 FKBP14 UVRAG STX12 ORMDL1 CRTC3 HNRNPR PLXNB2 EVI2A ZNF592 MICAL2 CKLF PDCD6 ZNF333 DEGS1 PALM2AKAP2 TNFRSF11A PDS5B FLVCR1 TGM1 CTNNB1 GNAQ CEMIP FCN1 OSCAR SIK2 TARDBP FCGR2A SNX10 RPL18 RAP2A ERCC6 MFSD6 FAM217A LACTB SCIMP PAK1 REEP3 NFE2L2 RPA3 AP4S1 TCF4 EIF2S1 ENO4 DNHD1 ACAT1 RPS11 HMGB1 WDR47 AP1S2 KDM1B LMBRD1 PARVG IGF2BP2 PNRC1 FUBP1 HDAC9 SCAF4 HP1BP3 CSGALNACT2 MEF2C UBA2 FBXL13 CEP89 IRF2BP2 HLA-DRB1 MTFMT MED12L ATL3 ABCB7 MYO1D TRERF1 RTN1 PGCKA1 FGR MAP3K12 SSR1 CRLF3 TK2 DRC8 INIP CSNK1A1 SRRM1 TRIO ARL14EP IREB2 ZNF577 TRABD EIF1 STT3B KIAA1958 SPECC1 AHR PPIL4 FANCD2 ALG13 APPL1 PNN ANAPC5 THUMPD1 M6PR EMC10 MIS18BP1 TBCA PDLIM5 MLX CLCN5 PIN4 CAMK1 DNM1L RPL37A CLIP2 INSL6 GNL3 NR1H2 FCER1A NPTN STK17B ZNF7 ITPRIPL2 PSEN1 SPDYE3 HEXB KYNU CLEC4A PLBD1 MAP3K2 VASH1 ZXDC SAT1 SGMS2 EIF5B RNFT1 PGP HCLS1 ITGAX MAP2K1 RB1 GK ARF4 ARHGAP31 TTC1 DUS2 CAT SPATA21 SIRT1 CCDC18 TEX10 TAF1D PHC2 TGFBR2 PGGT1B SNRPD3 ATG5 TVP23A USP12 DYNC1I2 SLC35G2 BRI3BP ECM2 NAAA FAM117B SMAD2 TMSB10 DIPK2A FILIP1L DRC9 KCTD12 WDR12 MOB1A HLA-DPB1 DNAJC9 CDCP1 ASB14 B3GNT5 ADAMTS10 UHRF2 CBR4 PLA2G4A MAK CCDC200 KPNA1 AOAH GTF2H2 GALNT2 NMT1 ABTB3 NEK11 CD1C NSF HNRNPK POMP MAP3K1 MMP24 CDH23 TXLNA ZC3H15 NFE2L3 MRPS28 PSTPIP2 COMMD3 DSE PARM1 ATP10D ZNF433 RPS9 TTBK2 ARL3 MCF2L2 ADAM28 TG CTNND1 TBC1D8 OTULINL HLA-DQB1 SVIL ABHD2 CCNC INTS12 STX7 RGS18 ZNF532 RP2 SPATA1 KHDC4 NIPAL2 PALS1 HRH2 CCR1 RAB11A TM9SF3 NLRP3 EVI2B NUBP1 GSN HDX ATP13A3 SLC8A1 SEC13 GDI2 SGCE RUNX2 TMEM123 CTTNBP2NL TMEM179B ELP2 SRGN PTEN SRSF2 CTSS NR4A2 GPR141 SLC23A2 DUSP16 EXOC1 PNO1 INSR LIMS1 GFM2 MEIKIN HACD2 SPDYE1 S100Z STRADA HLA-DRB5 EDDM13 PAN3 NME9 TM9SF2 CCDC146 BASP1 TPR SLC7A6OS PPM1M IKBIP TMEM230 TMEM266 AMZ1 FPR3 HTR7 ACAA1 EIF3J TNKS2 IL18 ALDH2 CARMIL1 TRIM5 SLF1 ARL17A U2SURP UBXN4 ZDHHC17 AAMDC ARL6IP4 CYREN RPS6KA3 OMD FAM135A DHRS9 ATF4 HPS5 AGBL3 ANXA5 MRPS18C GCNT7 MYOF SLC26A5 WDR75 XYLT1 SIPA1L1 H3-3B CACUL1 KHDRBS1 RPS28 VAV3 ZNF565 CLNS1A HNRNPLL DEPTOR DPYSL2 PIP5K1B SESN3 RO60 GNG5 CCDC50 GLB1 AMD1 REDIC1 SRP19 PPT1 SCO1 NDUFB9 JAML HLA-DMB TRAPPC11 ZCWPW1 MFF DPYD SHOC1 SNIP1 BAIAP2L1 ZNF589 FCER1G PSMC6 SLC60A2 CLOCK SLC9A7 DDX5 TSPAN32 MAP4K3 SLC36A4 GPR160 CMSS1 PDE5A DHX37 SEMA4A MAN2A1 RAB31 CCDC97 SPOP MPV17L SETDB1 SCFD1 HLA-DOA RBM4B ZFP91 TTC33 GRK3 RARS1 JUNB CEP83 DNM3 SRSF7 MB21D2 CRTAP KCNK6 RPL24 TUBB6 NUMB NOPCHAP1 BMERB1 SSB ZNF561 ZNF213 ATG4C SCRG1 HNRNPUL1 CRYBG3 CIITA CSF2RA TLR1 YBX3 GPAT3 SLC1A4 LRRC7 EPS8 ZBED5 TTYH2 ZFAND5 ERCC6L WRN YIPF6 MAP3K13
Column: 41467_2025_62964_MOESM10_ESM.xlsx-cDC2_1-gene

Genes (332): ETV6 KCNAB2 AOAH KIAA0930 VCL HEATR5B CACNB4 ATP2B1 DEPTOR KLHL22 KIF16B SIPA1L3 MOB1B CCDC88A ETS2 GSN IPCEF1 CSF2RA NR1H2 PICALM EEIG2 TVP23A CLEC9A CD74 MT-ND1 DPEP2 WNT2B TTC7A KCNN4 FOXN3 CD86 UVRAG CD1D PTPN2 KCNK6 AHNAK ADA2 RGS18 MTFMT SESN3 OSCAR TCF4 GPC5 IRAK3 VASH1 ARHGAP22 MCOLN2 APPL1 SULF2 LYST CCSER1 ADAMTS10 SLC41A2 ITGAX LY86 NLRP1 PALM2AKAP2 TARBP1 ARHGEF2 HSPA6 CLEC7A ABCC4 DOCK5 HLA-DRB5 ALCAM SNX10 HTR7 AFF3 AGPAT3 PRKAG2 CD302 TSPAN33 FOXN2 MBNL1 ZBTB46 MEF2A TANC2 PTPRE FAM135A IVD FAM117B CCDC112 GANC CUX1 PARVG NEGR1 HIPK2 PDE4A DOCK8 HLA-DMB CBL CYTIP PLBD1 FLT3 KDM7A LRMDA SLC9A7 TBXAS1 DAPP1 PAK1 SAMHD1 TMCC3 INPP5D HLA-DQA1 MAP3K14 PLXDC2 FCER1A FCGR2B ALOX5 ITSN2 JAML MEIKIN CTTNBP2NL HGSNAT HLA-DRA LST1 KIAA1958 CAMK2G CLECL1 DHRS9 DISC1 CX3CR1 PCSK5 MAP3K1 GCNT2 ERV3-1 SH3KBP1 GNAQ GPAT3 FCHO1 AP3B1 HLA-DRB1 SPECC1 CLCN5 ITGAM TBL1X MS4A6A NDST1 NOD2 HLA-DPB1 ATP8B4 MACROH2A1 SERTAD2 PHLPP1 BCL11A TENM4 CAMK1D MYO1F ZNF804A ADAM28 PHC2 WDFY4 COL9A2 TRAK1 HLA-DPA1 TIAM1 ATAD2B ACSM3 ZNF652 SPNS3 JAZF1 ITGB5 LSP1 CBFA2T3 CCDC50 NIPSNAP3B CTBP2 ITGA5 GPRIN3 RAB31 BCAR3 GPR141 ARRDC5 JAK2 POU2F2 VENTX ABHD2 CYSLTR2 LMBR1L VAV3 NUDT3 RIN3 KLHL5 UCK2 IRF4 MICAL2 TRERF1 TRIT1 STK38L CLEC5A NAV1 TBC1D1 SCRN1 SLC39A10 HLA-DMA CIITA CTNND1 TFEB P3H2 SCIMP C12orf42 IL13RA1 NETO2 SEPTIN6 RTN1 GLIPR2 IFNGR1 PIK3CB SETBP1 ATP11A FGD4 LDLRAD4 TLR2 LUC7L3 PCNX2 FGR GLDN OGFRL1 CTSH RPS6KA4 ABTB3 WDR49 SRGAP1 ACP3 CMIP DOCK10 PRKCE HYCC1 RUNX2 PLCB2 RCOR1 ST3GAL6 FCGR2A TSPAN32 PTTG1IP BANK1 DPYD PAN3 MAPK14 IL18R1 SH2B3 BCL2 CLEC12A ANKRD44 ENTPD1 DENND1A LPCAT2 IL17RA ZNF710 CREB5 AKAP9 CCDC6 ATP10A PRAM1 RPS6KA3 LRRC8D MTCL2 MAML3 ARHGAP26 APAF1 PPM1F ST18 ITPR1 SMAP2 IL1R1 MEF2C XYLT1 MNDA DAGLB MARCHF1 IL1R2 TBC1D22A DTNA RNF130 COTL1 SHTN1 SAP25 KCNK13 PELI2 MAP2K1 VSIR CLEC10A DGKG MTDH MS4A4E RAI1 NLRP3 CEP170 KYNU CTNNBIP1 GRK3 P2RY14 ARHGAP31 PBX3 SEZ6L SYK PSTPIP2 SDCCAG8 CACNA2D3 CKLF MAP3K5 FOXP1 ZFHX3 CMTM1 PALD1 HLA-DQB1 NRROS LRRK1 TRIO HIP1 CLIP2 SHPK TBC1D9 HDAC9 VOPP1 SNX30 NIBAN1 CDH23 CYRIB RAB11FIP1 CELF2 REL TET2 MYO1D MAP3K20 ZFP36L2 PLEKHO1 KDM2A S100Z ARRB1 LRRK2 SLC8A1
Column: 41467_2025_62964_MOESM10_ESM.xlsx-cDC2_2-gene

Genes (2040): TFG GK PNPLA6 NUP155 XXYLT1 ZNF785 ASB13 KIDINS220 POLG MEMO1 GALK2 NDUFS4 COPG2 NFE2L2 TUBGCP3 SLC20A2 SMC4 BRI3BP KCTD18 UBE2J2 OGFRL1 FGD4 ADA2 HIPK3 TRIM33 PCNT TBL1XR1 VPS29 ITGA5 RC3H1 VAV2 NAA25 SEC24A APEX1 RPAP3 CCDC149 ZCWPW1 PUM1 DNM1L ALG8 LMBRD1 RHOG MBOAT2 ENO4 WARS1 SLC35D2 PITPNA PBX3 BANP PADI2 CPPED1 POLD4 TCP11L1 VDR PID1 CSGALNACT2 TRIM38 SLC25A30 EXOC3 IL13RA1 CTSH RHEB LY86 MTCH1 PIP4P2 MAP3K2 DOCK10 SLC9D1 CCR1 FAM20B RPS6KC1 KIAA1958 DMXL2 VSIR SMC5 TMX2 SNX4 PPP1CB EIF3B SCFD1 DCAKD HLA-DMA ARL6IP5 RPS6KA3 STT3B SS18 NCEH1 MAP2K1 NACC2 PCMTD2 NAAA SRRM1 TNFRSF10D KPNA1 PARP9 TECPR1 MAP3K1 NAA15 ATP7A POU2F2 HDAC5 ARPC1A FUCA2 AOPEP FRS2 IRF2BP2 ACVR1 ZNF124 NDUFB2 PARL UBE2E2 CTIF CTSZ LTB4R TMEM51 DPYSL2 PHF20L1 RSRC2 CENATAC TNFSF13B STX11 PPM1A PRKAA1 HLA-DMB KYNU RPRD1A RUNX2 EMILIN2 HAAO SELENOF ST18 ATP10D GAB2 MARCHF5 GTF2I MXI1 SIGLEC9 POC5 TOM1L2 KCNN4 NSD1 HNRNPR MOB4 SHLD2 PCBP2 TAOK1 VCAN PRKCA PHF21A DUSP10 GUF1 ATP6V0D1 VCL CDC73 CLHC1 PAXBP1 ADK FBXL3 RNF138 HVCN1 PIK3R4 ARHGAP17 CAND1 FBP1 ANAPC5 ZZZ3 ACSL3 SLC25A3 STX12 SRP72 POLR1D CTDNEP1 SHOC2 PAXIP1 SLC12A9 DPYD SRP54 TBC1D1 TAX1BP1 TATDN3 COA8 CDC42 PANK2 PSMD12 NOL11 TXNRD1 WRN PCGF3 TRAM1 WBP11 CHM RFT1 WDR48 ADAM9 UBP1 SBF2 RHOA AP3S2 SSBP1 LRP1 FAF2 XRCC6 CPT1A CRLS1 CDC16 PARVG GLIPR2 UBTD2 KDM7A IL17RA SPINT2 DNMBP NUCB1 OPHN1 HMGN1 NCOA6 HDAC2 GFPT1 FAM228B KDM1A MPP7 SNRNP40 GMPS AP2A1 VPS9D1 POR TRIQK SRSF2 CTSO AP1S2 ZNF407 SLC15A3 HMG20A ATP6AP2 FNTB BNIP2 RYBP CLEC5A DAGLB BORCS7 CAMK2D RNF217 PUM3 PSMD5 KIF13A IQSEC2 TMEM209 RAB3GAP2 FGR HNRNPK STAM2 SRP9 ZDHHC17 MRPS35 PGGT1B ZNF518A ARL11 RNF41 ZNF654 KMO SMARCC1 WDR43 TADA2A CMPK1 TRAPPC6B RNF169 HDAC4 OLA1 IPO11 AZI2 DENND5A CSF2RA CLMN DCP1B SESTD1 USP32 ATXN2 CSTF3 MOB3B SULT1A1 PTPN11 TMX3 TLR7 ZNF326 IBTK ABCG1 SOCS4 MICU1 PIM1 SKIL KDM6A AP3M1 MARCKS SZT2 CD93 FLVCR2 MRPS6 CBX5 PLXNB2 MTHFD2 INPP5F DUSP3 RB1 SLCO3A1 HNRNPM GGNBP2 MAP3K20 SDHD TCF7L2 PDLIM5 UBE2R2 NARS1 COX4I1 PIGN RBM3 KDM4B TMTC4 TMEM192 NBPF12 DHX40 ANXA11 SYK SREK1 CD300LB USP12 SAE1 ZNF106 NFYC SREBF1 PSIP1 TASOR NRF1 INO80D RIT1 EIF4A2 UBE2A IRAK3 SP1 AGTPBP1 TNFAIP3 RAB21 ATF2 SEMA4B KDM2A UVRAG EIF4H BRI3 INIP ARHGAP31 RSL1D1 SNU13 SLC11A1 CLCN5 NUP93 TRIR MTIF3 MRPL30 TBCA EIF2A EVI2B MTA1 CPSF3 ATP10A MLEC ZFAND5 EIF2S2 TENT4A ACTR3 TTL GABARAP INPP5B CDK5RAP1 PRKAG1 SPECC1L RIC1 SIRT1 REEP5 NSMCE2 PHC2 STX7 ZDHHC2 TNKS ANXA5 ITPR1 TSPAN32 CMTM6 LRIG2 PUDP SGMS2 ING5 VKORC1L1 CSDE1 RAB37 PTPRJ TOR1AIP1 HDAC8 GSR TTC21B WDR11 RPS9 EVI5L CD55 IL10RB SMG7 CRY2 TMEM165 MATR3 ACLY AHR RAB11FIP3 REPS2 ANO5 SLC71A1 SEPTIN2 PTPN12 LARP4B STRAP MTMR3 CASP2 TACC3 CDK19 PHF3 KLF13 ST6GALNAC3 CEP295 PSMC6 UBE2G2 RDH11 WDR49 NDUFS1 RIN2 PSMB7 PAK1 MTREX ADNP VPS41 ERP27 LRRC8C SEZ6L MFN1 SH3BGRL TOR1AIP2 SLC23A2 TMEM39A RUSC2 DNAJC21 SMURF1 NEU3 LMO7 APPL1 MS4A4E KLHL8 COPA CS EZH1 BCL2L13 CAPNS1 ATP6V0B ATXN3 CARD9 ERCC8 USP40 FOCAD CDC50A ADAP1 CBX6 EIF4G2 TMEM248 MACROH2A1 PRRC2A YBX3 SLC12A6 TBC1D9B P3H1 SYNCRIP KLHL2 HRH2 LPXN ASL FAM151B CIZ1 TIMP2 STRN SSBP2 MAPKAPK5 HMGXB4 SKAP2 HDX TBL1X TFEB CLEC4A SDCCAG8 CNOT2 RPS6KB1 GPD2 DTWD2 MYSM1 LAT2 C9orf85 ACVR2A THOC7 SLC8B1 TMEM170B MAPK14 MAP3K5 GLG1 DISC1 PCNP ZBTB46 PCCA CRTC1 PPP1R12B ZNF438 AKAP8L CLEC10A ADGRE2 STING1 FYCO1 ZRANB1 WRNIP1 CEP170 ZNG1A KCNK6 KCTD20 ETFA TNFRSF1B TP53BP2 ACCS PTDSS1 RPN2 FDPS TOP3A NDUFS6 RBM45 RAC1 BAG4 PROSER1 HNRNPLL JKAMP SLAIN2 FUBP3 ATP2A2 CERK PSTPIP2 CPSF2 QSER1 FBXL5 HNRNPH3 TOP1 SLC30A5 SCIMP XPO4 PSMD1 HUWE1 SLMAP FANCL PSEN1 UCHL3 SEC22B FRY CDC5L GCNT2 PRKAR2A TYK2 NR1D2 ITGAV DMAC2L DYM DLST RTN3 HOOK3 ATG4C LILRB2 CORO1C ACOT11 CAPN7 RHOT1 CASS4 HDLBP CDC40 ZNF561 TYW5 SIRPD FAM135A ANGEL2 POLR2J3 EMG1 RBM4 MTCH2 NDUFV3 EMP3 GASK1B HDHD5 PRKAR2B CPNE8 DNASE1 ILRUN PKM AP3S1 MICAL2 LYRM7 ANTXR2 EMC2 ZEB2 MBTPS1 UBE2N NAA35 RBM5 GAPT RAB24 VASH1 SOCS7 HIF1AN MIGA1 WDR25 HEATR6 SMG9 SINHCAF DOP1A TARBP1 ZNF589 DNAJC9 CCDC6 ICE1 IFNAR1 LRRC69 HLA-DPA1 AQR ABI2 FTO AGO1 TACC1 EEIG2 ZHX1 PRPF40A ARHGAP10 APAF1 KPNA3 OPA3 YWHAH PTPN9 ZNF354A MAPK1IP1L SLC8A1 DHRS3 SASH1 FES FOXK1 DOCK8 PIP5K1A LYZ GNS TMTC2 ANO6 TXNL4A KLHDC1 MEGF9 INSL6 SERPINB8 MAX SLC2A9 ZNF592 XYLB ECHDC1 TCAIM EIF3K UPF3A HADHB COPZ1 METAP1 TNFRSF11A ZNF787 LPGAT1 NBN RNF170 ABCB7 AMFR NELFCD SLX4IP ESRRA RBX1 SDAD1 TMBIM4 PTCD3 ANAPC4 TOP2B UBTD1 RXRA H3-3A CNBP ERMAP CRIPT PMM2 PDE4B ESD RARS1 SUCLA2 DCUN1D2 IPCEF1 NCBP3 CAT TRRAP STARD7 MRPL42 KARS1 NOL9 VPS37A ALKBH5 SRP19 ACAA1 ZMYM2 ARMC10 RBBP8 ATF1 C11orf58 LAMTOR1 SMIM14 CLPTM1 BICRA STS CCDC88A ANXA2 SYMPK CAMK1 ZNF710 SFXN3 FBXL4 TRAPPC11 TLK1 ASPH NME8 GLUD1 SLC33A1 PURB EIF4E2 CPVL BCL6 PPP1R21 CFAP44 MED4 MED23 SNX30 ERBIN PLA2G4A UBA3 UBN2 RCOR3 OSBPL9 SMAD2 DNTTIP1 TAF8 FAM120A LUC7L2 DIAPH2 SEC31A CST3 LGALS8 ATG3 TSC22D2 PTPRE TET3 CCDC112 CSNK1G1 DAZAP1 TM2D1 SPPL2A CUL5 DIPK2A DAPP1 SUGT1 XPNPEP1 HIP1 SWAP70 CLIP1 DPP9 HEXB CDC42BPB THRAP3 ADSS2 MCM5 SMARCA4 SSU72 UBE3C ZFR PTRH2 RABGAP1 ZNF587B MKKS KCNK13 STRN3 STX6 CLCN6 NF1 KRCC1 RRAGB NETO2 SIPA1L1 UBR3 WDR6 LPAR1 PLAUR KMT2C SSR1 REL FCGR1A ZMYM5 SNTB1 PPHLN1 TLR2 SLC36A4 DCLRE1C LTV1 UVSSA LRRFIP2 ING4 PDCD6IP TRIO VASP BABAM1 LRRC40 SACM1L CRK NOD2 VTA1 EHMT1 TTLL5 MVP PSPC1 GNB1 RNF146 FBXO30 LRRC58 SCPEP1 RBBP4 INSR COMMD1 TMT1A OCIAD1 GIGYF2 ZDHHC20 SURF4 SCO2 HK3 UBE2W OAZ1 CEP44 TKT KDM1B KLHL5 KRIT1 RELT MAP3K3 APP PRP4K SH2B1 MIDEAS SLC31A1 TIGAR CD99L2 KANSL2 USP25 PTGES3 KPNA4 ENTPD1 AP1G1 PITPNB SULF2 SMNDC1 ZNF148 RAB12 TK2 TMEM41B GPALPP1 STAT6 LMBR1L METTL25 HNRNPA2B1 PCMT1 GALNS MON2 CD36 PSMB1 SFT2D2 PANK3 NCOR1 TXNDC16 KLF10 COG6 HK2 ADAM10 NSRP1 POGZ G3BP1 ATP6V1A PRMT3 ILF3 SIK3 PDZD8 CRTAP BCLAF1 NHLRC3 OTULINL FNDC3B MPZL1 SLC31A2 STAM ZSWIM7 SEC11A NAA60 OPA1 NIN ACOT9 XPO1 SF1 RER1 ZNF490 TLK2 PHLPP1 DEAF1 LATS2 SLC25A13 ABTB3 LACTB CCNY EEA1 COQ8B LRPAP1 MNDA C5 GNL3L ERC1 DYNC1I2 TASL EVI5 TAOK3 SUMO2 SLC24A4 SIL1 EXOSC10 CRYBG1 ZNF519 PACC1 SRSF1 UBAP2L NDUFAF5 LPCAT3 RTN4IP1 RAP1GDS1 ERMARD ILKAP DLD IPO7 CLASRP ANAPC7 INTS2 FLT3 MRPS5 WIPF2 ACP3 HIVEP3 CCDC69 AASDH WASL PRCC CHD6 YIPF4 ENY2 LRRK2 PFDN5 RAB10 YPEL2 ANKRD13C ITGB2 TLR1 RARS2 HNMT SMC1A TEX2 CD302 TAF2 SSR3 MCMBP GPAT3 MAML3 ADD1 SPEN GRN PTPN2 PRDM10 NIPAL2 CBL MYO9A PINK1 LAP3 TAF5L GLRX3 UBE2K SRSF6 SS18L1 HDAC9 TMEM168 LMO2 CWC15 PCNX4 CLASP1 SYNGR2 SUSD6 IL1R2 DHRS7B LDLRAD3 ARFGEF2 HAPSTR1 ZFAT DLG1 B4GALT5 BACH1 TPRG1 ZNF385A ZNF641 DAPK1 NHLRC2 ZC2HC1A UBAP2 CSE1L SGK3 DDX52 PAK2 PDS5B DNAJB12 GARS1 KMT5A CHIC2 GCA AGO4 XRCC4 FAM20C WTAP METTL8 GTF2H1 PPP1R12C GSN SAP30BP NIBAN2 MBTD1 XRCC5 IDH3A GTF2H2 CSNK1D CMIP ATAD2B KLHL22 EIF2AK4 CC2D2B CLIP2 RBM4B UBE2D1 CXorf38 KIF5B GLMN TMOD3 UQCC1 PILRA FIG4 SMG5 TAF4 PLEKHM3 CKAP2 SAMD8 GLIPR1 LILRB1 EIF3A AKIRIN2 MTFMT SETDB2 CDC27 TLN1 CLCN7 SAFB RANBP9 SYNE3 UIMC1 AFG3L2 YY1 CTNND1 SLC30A9 KIAA0040 SPNS3 BAX LILRB3 FAM177A1 RNF185 ARPIN LEPROT AP2S1 PAFAH1B1 SIN3A ZNHIT6 SLC27A1 IDS TSPAN33 PPIG RABL6 AMPD3 PLEKHA8 KCNAB2 ZNF451 NIPSNAP2 NMT1 TICAM2 SMU1 CD38 FCER1G HADHA RNF40 TNPO1 SPTLC2 KTN1 MRPS25 YLPM1 E4F1 ADAMTS10 MILR1 TAF1 DRAM2 RTF2 COPB2 RMND5A NEK9 CD48 MARCHF7 FAM117B SLC44A1 NUP107 LSM8 TYMP EAF2 CCNI SNX18 TUBA1A DR1 CNN2 STXBP3 UBE2V1 MAP4K3 ANO10 VWA8 CTNNBIP1 ZNF564 RBM28 CIRBP NNT RAB11FIP2 ADPGK COPS3 HSPA9 PKD2 CNOT8 SMCO4 UHMK1 MLLT1 ADIPOR2 UBE2V2 CCDC125 SIRAL2 POLI TIAM1 ZDHHC7 RGS18 MEIKIN VPS37C SMARCC2 CALU METTL6 NCF2 KRAS SDCBP TFEC CCZ1 PDIA3 LRPPRC MAPKAP1 AFF3 LMNB1 TMED10 CLNS1A YME1L1 FCN1 SLC35A3 MED13 TAMM41 ATF5 DNAJC3 BLTP3B ALDH3A2 ZC3H11A AHCTF1 DNAJC7 WAPL ICE2 DESI2 CIMAP1B TAB3 ERLIN1 CTNNA1 NLN BARD1 CGAS POLR2B CTBP2 TMEM33 PXK AIFM1 FBXO7 ARID1A XRN2 POLR3A AREL1 TNFSF13 PPARD AGPAT3 PHF6 MAN2B1 CEP83 TRMT44 MCU RBM47 WDR75 NAP1L1 MAP3K8 SLC22A15 FBXW2 AFG1L APLP2 DCAF13 PAPOLA EPHB2 ZNF804A PRAM1 CAPRIN1 USP16 APIP WNK1 PRCP ZNF318 GPCPD1 LAMTOR4 TSEN2 PPARGC1B CAAP1 PCSK5 SIRPB1 AGO3 THOC2 MFN2 ZC3H7A GAB1 YJU2B GUSB TPMT UBR5 ZNF316 TMEM164 ARFIP1 SEC63 GDI2 ARRB1 C1D ANP32A TUBA1B TRIM26 YY1AP1 ABL2 IFI30 UBAP1 SLC4A8 PHKG1 ANKS3 MTMR14 RNF10 VPS36 USP33 EIF3L CANX NVL AGAP3 TGFBR2 MTDH MKLN1 SIDT2 ETF1 NDUFAF2 SLC25A36 OGFR DEK LETMD1 SLC7A1 AHCYL2 RELCH LTA4H MCTP1 SEC62 MTOR INTS8 SFPQ JAZF1 SH3RF1 MTMR12 COX18 SAMHD1 RXRB RSPRY1 C2CD2 PSMD14 PSMF1 HK1 DET1 ZHX3 LASP1 RNPEP CHD3 CUL1 ADAMTS2 YWHAE DHX15 LAPTM4A HPS5 VPS4B SORT1 RAB5A MYOF UMPS NSD3 ATF4 SPAG9 GRK5 ARHGAP26 KHDC4 API5 SCARB2 YTHDF2 JAK2 NOL7 VTI1B SCLT1 MRPL1 BAZ2A CHP1 TUT7 HLA-DRA BICD2 CAST RCBTB2 CIITA ZFP91 PHKA2 RAB6A ZNF169 HLA-DPB1 BID NDUFV1 PLBD1 OLR1 FAM168A POT1 SLC9A7 KLHDC10 FKBP15 NDFIP1 AKAP11 MOSPD2 PDE8A LARP1 ZXDC SPPL3 LIMK1 PLXDC2 ACSS2 HDAC7 SREK1IP1 ACVR1B MARCHF1 CMTM3 ZMYM4 OTULIN RAB11FIP1 ITPK1 PPFIA1 CCPG1 TXNDC15 GTPBP4 DHX36 PIGS PABPN1 PREP CD244 SMARCAL1 ACOX3 NFXL1 DYNC1LI2 MANBA CD58 ACBD6 ETV6 MED13L ARHGEF7 FGL2 ALDH2 ATXN10 MRTFB RNF175 CFDP1 BTN2A2 IP6K2 SIRPB2 UBE2B METTL2B ZNF800 MROH7 EMC10 MYO1F ARMC8 PLBD2 HCK RREB1 SERINC1 TBC1D8 PNRC1 LRRK1 UGGT2 GNAQ TRAPPC12 TTLL4 PWWP2A ATF7 SLC25A40 MEAK7 PTBP2 MYCBP2 RAF1 TASP1 DHX8 CREB5 FRMD3 MED14 CERS5 DSTYK H2AZ2 ARNT PTGS1 TMEM87A PSMB3 DENND6A C6orf89 CBR4 KCNMB1 HNRNPDL KIAA0513 UBQLN1 UBE3A ITPRID2 METTL22 ATL3 TMOD2 DOCK7 GCNT1 TNFRSF10B DDX18 NCOR2 CSNK2A1 GLB1 SAMD4B MTPAP KHSRP DNAJC17 BRD3 WNT2B PICALM CAMKK2 GOLM2 SUPV3L1 SENP6 EWSR1 ABCE1 PRKRA USP10 PDIA6 AFTPH CERS6 NUP205 METTL9 SERPINA1 CEPT1 STX18 CLEC7A SSB SPOPL ZNF236 CEP43 RPRD1B CEP57L1 PTEN ZMIZ1 ODR4 GBP1 ELF2 MKRN2 ZFAND3 HLA-DRB1 MIA2 IL15 RAI1 HPCAL1 RYK DHRS9 ALG11 ENTPD6 PLEKHO1 PIK3CA ZNF207 S100Z USP15 IP6K1 ZNF516 RAD23B MS4A6A RALGAPB DYSF EIF3E PARP6 CLCC1 ATIC INPP5A ZNF280D TGOLN2 LST1 KDELR2 LRCH3 SPATS2 MAN2A1 C9orf72 DERA ZNF37A UQCC5 CLK3 DHX29 ERI1 AGO2 TRPM7 PLXNC1 JMJD1C CCNYL1 PPP2R2A NUMB TM9SF3 TIMM17A CLPB USP3 DDX10 UBE3B DGKG EXOG NDUFA10 MMS19 DHX35 KIF1B C5orf24 HECTD1 CARD16 ATL2 DNAJC2 GOLGA5 SPTLC1 GRIK1 ZC3H14 ANAPC1 TMEM131L UBA2 HTD2 IPO8 LRRC8D TYROBP PPM1F PRDM15 GPR141 CTSS ZYG11B GTF3C1 EXOC6 DDX54 HMGN3 MBD3 ALKBH8 STK17B TIA1 FYB1 PFKFB4 SH3PXD2B CNTLN RCL1 KCNC3 SMG6 STK38 YEATS2 GAPVD1 YBX1 MT-ND4L JARID2 WDR70 RELL1 FRRS1 MIS18BP1 DDX55 PPP4R1 ATG13 TMED3 LRRC8B ZSWIM6 DRC3 SERINC3 HBP1 MED28 VAMP7 CAMK1D MBNL2 USO1 TMEM50A CRYZL1 RFC3 NOD1 RAB28 TRPS1 ARHGEF11 BAZ2B SCRN1 DSE UCK2 TLE3 TBC1D23 SERINC5 VEZT SHQ1 NOTCH2 CD86 PPP2CA USP6NL TECPR2 TNKS2 CUX1 REEP3 NAA38 PHRF1 SLC35A1 LARS1 COPS2 PTPN23 SFT2D1 CDYL TM9SF2 FKTN SPECC1 SPOP SEL1L ATP13A3 ZNF362 BMS1 MOSMO COG7 ERI3 OSTM1 GPR107 CCDC12 ATP2B1 ANKRD40 HLA-DRB5 PRKD3 EP300 SHKBP1 RCOR1 SNX27 SELENOO RUFY3 SLC35F5 TCERG1 CHCHD3 MCEE DHX57 UBE2Q2 TFCP2 ZNF780A CHURC1 CNOT9 MOB1B CLSTN1 TRIT1 LCP1 ST8SIA4 JAML SSBP3 LRRC37B ITPRIP ZNF146 NLRP12 SLC17A9 ARHGAP32 RPL31 TPP2 RAB14 FAM3C PLSCR1 DOP1B ZBTB26 UBXN11 FN1 IFNGR1 PIK3C3 ATP11A ATG4B BSDC1 TOMM70 OSBPL2 ABHD2 DRC2 NLRC4 RALA SIRPA MRTFA AOAH CLEC12A DYNC1LI1 EXT1 NR1H2 IPO5 BST1 ZBTB44 ANKRD50 EXOC1 TSPAN14 NOP58 GOLPH3 ZYX ZBED5 OSCAR SDHA ARL6IP6 EMC3 PPP3CB SHPRH GTF2F2 SKIC8 BCLAF3 CYSLTR2 TTC7A CTBS SRD5A1 CASC3 PLAGL1 AP3B1 CCT3 CSNK1G2 PAPSS1 SLC39A9 PLEC SMIM7 TM9SF4 SEC24D ENO1 TTLL3 HNRNPA1 TMEM167A ALCAM USP8 NUP58 ABCC3 GSTK1 ARRDC4 MBOAT1 DOCK5 TMEM87B VPS54 CSNK1A1 ASH2L R3HDM2 FAR1 COTL1 EXT2 MAPK8 SLC66A2 CKAP5 MAN1A2 NR6A1 BECN1 RBM33 RELB DMTF1 CD300E ELMOD3 FXR1 FAM193A CWC27 TAB1 PELI2 TSNAX LIMS1 VPS35L MPHOSPH9 ATP5PB DENND1A SFXN5 WSB1 SLC25A25 RTN1 RTN4 TMBIM6 FAM149B1 SPCS3 CHPT1 TRIM13 ANKRD22 IFNGR2 FBXO38 LRSAM1 CASP1 EIF3J SCAMP1 SF3B2 MIER1 PTPA CALM2 DOK2 PCCB ARFGEF1 GNPTG PRPSAP1 HM13 SUCLG1 PPP4R3A RRBP1 HIPK2 RBMS2 COPE USP48 MBD2 SAMTOR ARL8B IFNAR2 VAMP8 SLF2 REPS1 CHUK GLE1 SIAH1 NOTCH2NLC COG3 NLRP3 FOXN2 STAG2 SRSF3 CYB5R4 RCBTB1 CAMSAP1 RNF24 RNF2 IREB2 SDHB ERO1A MARK3 FLVCR1 CRTC3 RILPL2 HLA-DQA1 GORASP2 PABPC4 MORF4L1 UBE2D3 ADD3 STK3 CD300LF AFMID STK38L PAFAH1B2 PEAK3 MAPK9 CNDP2 HGS IMMT BTN2A1 MTMR9 SLC71A2 TAF1B LFNG ST3GAL6 RAP2A KAT7 RNF141 PHF14 CPSF7 PHACTR2 CD1D WDFY3 DAP CDV3 AVL9 RCC2 GAS7 PPP4R2 HMGCL HNRNPU NFAM1 TTBK2 SLC66A3 INTS3 ABCD3 KSR1 ZSCAN5A TARDBP ITPRIPL2 FNTA MYO1E PPA2 CD33 GRK3 PRKCE APTX HNRNPD LRRC25 NPTN METTL15 FERRY3 MRPS28 COMT CRYBG3 PIK3CB XYLT1 NDST1 KIAA0232 CHN2 BTF3L4 SNX10 GABBR1 PPWD1 NOTCH2NLA PPP1R12A ZNF680 FAM174B ALG13 RBM14 TENT5A SNAPC3 UFL1 CACNA2D3 ARMC1 CLIC4 CSF3R ACSM3 BCL11A AEBP2 RNF130 GNAI3 FHAD1 CAPZA2 AP4E1 FBXO9 SLFN11 MAN2A2 DCTN6 RTCB KHDRBS1 ANAPC10 KIAA0930 LSP1 KMT5B NCKAP5L CMTM4 HTR7 RPTOR NUDT3 CLK4 YWHAG GBGT1 SLC35A5 MYD88 MGAM USP49 CREBRF CYBB URB1 IGF2BP2 PRKACA TBC1D2 RASSF2 DICER1 CLEC4E NSFL1C BRWD3 GALNT7 YTHDC1 SLC7A6OS MRPL3 DOT1L CAPN2 MTHFD2L USP14 SHTN1 BMPR2 PTTG1IP ADPRS MOB1A POLR3C SPAST HNRNPA3 SLC43A3 SARNP DNAJC10 CEBPB IMPDH1 GCH1 TMED8 POLK BUB3 TMEM131 SUGP2 INO80 SCAF8 CNOT6 EIF2S3 ABHD16A PHKB MED26 EDEM1 MAST2 SF3A3 TET2 STAT2 LYST ARPC5 QSOX1 KCTD12 ANP32B SLC39A11 NUCKS1
Column: 41467_2025_62964_MOESM10_ESM.xlsx-Macro_cDC-gene

Genes (40): RHOT1 TBXAS1 LYN AOAH SLC38A9 GLT1D1 SQSTM1 MEGF9 DPYD MYO1F VCAN FGR CSF3R S100Z ARHGAP26 PLXDC2 ZEB2 MARCHF7 TMCC1 PPP1R21 FCN1 PRAM1 TYMP PSMA1 VMP1 DOCK8 PRKCB CD36 SLC8A1 FAM120A SNX2 LYZ CTSS ADGRE2 VIM DYSF NHSL1 SLC11A1 COTL1 SULF2
Column: 41467_2025_62964_MOESM10_ESM.xlsx-Macro_Granulo-gene

Paper: PMC12375038 (part 16 of 17)
